Paper: PMC9675103
Source: Rummagene, which extracts columns of genes from supplementary tables. Genes are given as human symbols even where the study used another organism, and not in the table's order.

Column: 12884_2022_5190_MOESM2_ESM.xlsx-TableS2-symbol
Caption: showed significant differences between the control and fetal TOF group (P < 0.05, Table S**1**)  Additional file 2: Table S1. Differential lncRNAs between TOF and control groupincluding 21 up- and 73 down-regulated lncRNAs. Table S2. Differential mRNAs between TOF and control groupincluding 41 up- and 42 down-regulated genes. Table S3. lncRNA correlations to mRNA showed difference betweenTOF and control group
Genes (78): MKRN1, DDX3Y, NDUFB2, TLR4, HSF1, RUMY2, PRPF6, GREB1L, NMRK2, NDUFA8, DNAAF2, RASSF9, WASHC1, PROM1, ELOC, ALDH1A2, MLLT1, PRLR, PGP, CFAP97, TXNL4B, ZNF573, EIF1AY, HTRA3, MAGEH1, C2orf69, ACTMAP, FGF13, OR2B6, EDA, EDF1, BMP10, MINPP1, CCDC122, CRIPTO, RUMY1, FERMT1, ATP8B2, APH1B, WDR27, VPS4A, KREMEN1, GRAMD4, FAU, PPIAL4C, TEX261, CDK2AP1, PPIAL4A, TUBGCP2, APOBEC3C, TPRKB, ZFY, ATP9A, MPLKIP, LGALS3BP, SIN3B, RPS4Y1, PRKX, PHF8, ZBED1, FAM177A1, RER1, KLHL11, AKT1, CAMKMT, TMA7, KDM5D, ALKBH2, CD99, MROH8, H4C9, PURA, STC2, ATG10, CMTM4, AP4S1, SELENOK, PPP6R2

Column: 12884_2022_5190_MOESM2_ESM.xlsx-TableS3-symbol_code
Genes (9): MAGEH1, ZFY, NDUFB2, ATP8B2, LGALS3BP, EDA, TLR4, KDM5D, EDF1
